Source: Rummagene, which extracts columns of genes from supplementary tables. Genes are given as human symbols even where the study used another organism, and not in the table's order.

Genes (99): ACAP1, AOAH, ARHGAP25, ARHGAP30, ARHGAP9, BIN2, BTK, CALHM6, CCR5, CD2, CD247, CD27, CD3D, CD3E, CD4, CD48, CD5, CD53, CD6, CD74, CD8A, CD96, CIITA, CORO1A, CRTAM, CST7, CTSW, CXCR3, CXCR6, DOCK2, DOK2, EVI2B, FAM78A, FERMT3, FGD2, FMNL1, GNGT2, GRAP2, GZMA, HCLS1, HCST, HLA-DMA, HLA-DMB, HLA-DOA, HLA-DOB, HLA-DPA1, HLA-DPB1, HLA-DQA1, HLA-DQA2, HLA-DRA, HLA-DRB1, HLA-E, IGFLR1, IGSF6, IL10RA, IL12RB1, IL18BP, IL21R, IL2RG, INPP5D, IRF8, ITGB7, JAK3, JAML, KLHL6, KLRK1, LAT, LCK, LCP1, LCP2, LST1, LTA, LY9, MAP4K1, MYO1F, NCF1, NKG7, PARVG, PLEK, PRF1, PTPN7, SASH3, SCIMP, SELPLG, SIRPG, SIT1, SLA2, SLAMF1, SLAMF7, SLAMF8, SNX20, SP140, SPN, TIGIT, TIPE2, TNFRSF1B, UBASH3A, WAS, XCL2
Column: Data_Sheet_1.docx-4-HLA-DPB2
Caption: 100 co-expressed genes of HLA-DPB2 and HLA-DPB1 using the UALCAN database, as shown in **Supplementary Table 5**  The top 100 correlated genes of HLA-DPB2 and HLA-DPB1 obtained from UALCAN database. CC, correlation coefficient  Click here for additional data file

Genes (97): ABI3, ACAP1, AIF1, AKNA, AOAH, APBB1IP, ARHGAP30, ARHGAP9, BTK, C1QA, CARD11, CCR5, CD2, CD247, CD3D, CD4, CD5, CD53, CD6, CD74, CIITA, CORO1A, CRTAM, CST7, CTSW, CXCR3, CYTH4, DOCK2, DOK2, EBI3, FAM78A, FERMT3, FGD2, FMNL1, GAB3, GIMAP1, GIMAP5, GMFG, GNGT2, GPSM3, GRAP2, GZMA, HCLS1, HCST, HLA-DMA, HLA-DMB, HLA-DOA, HLA-DPA1, HLA-DQA1, HLA-DQB1, HLA-DRA, HLA-DRB1, HLA-E, IGFLR1, IL10RA, IL12RB1, IL18BP, IL21R, ITGB2, JAML, LAIR1, LAT, LAT2, LCK, LCP2, LSP1, LST1, MFNG, MS4A6A, MYO1F, MYO1G, NCF1, NCF4, NCKAP1L, NKG7, PARVG, PIK3R5, PLCB2, PLEKHO2, PSTPIP1, PTPN7, RASAL3, S1PR4, SASH3, SELPLG, SIT1, SLA2, SNAI3, SNX20, SPI1, SPN, TIPE2, TNFRSF1B, UBASH3A, VAV1, VSIR, WAS
Column: Data_Sheet_1.docx-4-HLA-DPB1

Genes (43): BCL6, CCL2, CCR7, CCR8, CD163, CD19, CD2, CD3D, CD3E, CD68, CD79A, CD86, CD8A, CD8B, CTLA4, FOXP3, GATA3, GZMB, HLA-DPA1, HLA-DPB1, HLA-DQB1, HLA-DRA, IL10, IL13, IL17A, IL21, IRF5, KIR2DL1, KIR2DL3, KIR2DL4, KIR2DS4, KIR3DL1, KIR3DL2, KIR3DL3, LAG3, MS4A4A, STAT1, STAT3, STAT4, STAT5A, STAT5B, STAT6, VSIG4
Column: fonc-10-01245.nxml--Gene_markers
Caption: associated with most immune biomarkers of diverse immune cells in BRCA, BRCA-luminal, and BRCA-basal (**Table 1**)  Correlation analysis between HLA-DPB2/HLA-DPB1 and biomarkers of immune cells in BC and its subtype (TIMER)CD19CD79ACD86CD115 (CSF1R)INOS (NOS2)IRF5COX2(PTGS2)CD163VSIG4MS4A4ACD66b (CEACAM8)CD11b (ITGAM)CCR7KIR2DL1KIR2DL3KIR2DL4KIR3DL1KIR3DL2KIR3DL3KIR2DS4HLA-DPB1HLA-DQB1HLA-DRAHLA-DPA1BDCA-1 (CD1C)BDCA-4 (NRP1)CD11c (ITGAX)CD3DCD3ECD2CD8ACD8BSTAT1STAT4TNF-α (TNF)IFN-γ (IFNG)T-bet (TBX21)GATA3STAT6STAT5AIL13BCL6IL21STAT3IL17AFOXP3CCR8STAT5BTGFβ (TGFB1)PD-1 (PDCD1)CTLA4TIM-3 (HAVCR2)LAG3GZMBCCL2CD68IL10

Paper: PMC7438735
